Paper: PMC12661548
Gene lists read by software from the paper's tables and supplementary files (Rummagene). Names were converted to human gene symbols, whatever the organism studied; row order is not kept.

Column: fonc-15-1683704.nxml-Table_1-Gene
Genes (7): GAPDH CSRP2 RACGAP1 CCNA2 VARS1 ILF2 KIF2C
